Source: Rummagene, which extracts columns of genes from supplementary tables. Genes are given as human symbols even where the study used another organism, and not in the table's order.

Genes (28): ADAM15, AKT1S1, ASGR1, CRIP2, CRIPTO, DSG3, EIF4B, EPHA10, FGFR2, FKBP7, FUT8, GGT5, GPNMB, IFI30, IL15, IL3RA, LTBP3, NEFL, NPM1, NXPH1, PHOSPHO1, PLA2G10, PRTFDC1, SMOC1, SRP14, TBCB, TNFRSF13C, WWP2
Column: cells-11-00913.nxml--Protein
Caption: the Neurology Exploratory Panel to show significant differences (either increased or decreased shown in **Table 2**)  Most significantly changed CSF proteins between CALD and control patients identified on the Olink Neurology Exploratory PanelGPNMBNXPH1NEFLCRIP2TDGF1FUT8NPM1SMOC1ADAM15DSG3TBCBPLA2G10LTBP3AKT1S1IFI30FKBP7TNFRSF13CGGT5FGFR2EIF4BEPHA10PRTFDC1IL3RAIL15PHOSPHO1SRP14ASGR1WWP2

Paper: PMC8909395
